Gene lists read by software from the paper's tables and supplementary files (Rummagene). Names were converted to human gene symbols, whatever the organism studied; row order is not kept.

Genes (21): SPP1, IL7, IL15, CCL5, CXCL8, CCL2, SERPINE1, GDF15, MMP1, IL10, MPO, ADAMTS13, TNFRSF1B, CCL17, ICAM1, SOST, MMP7, VEGFA, MMP9, IL6, TNFRSF1A
Column: 12931_2023_Article_2403.nxml--Protein; 12931_2023_2403_MOESM1_ESM.docx-3-Protein; 12931_2023_2403_MOESM1_ESM.docx-4-Protein; 12931_2023_2403_MOESM1_ESM.docx-5-Protein; 12931_2023_2403_MOESM1_ESM.docx-6-Protein; and 8 more
Caption: gene expression levels in the lung after adjusting for age, sex, and BMI (Table **3**)  Unadjusted and Adjusted (for age, sex, and BMI) Spearman’s Rank Correlations between a Subset of Circulating Biomarkers and Their Lung Gene Expression Levels Captured Through Microarray AnalysisINHBAADAMTS13CCL11GDF15CCL2CCL22MMP7CCL18AGERCCL17

Genes (20): MMP7, GDF15, IL7, IL15, IL10, VEGFA, IL6, ADAMTS13, TNFRSF1B, SOST, MPO, CCL5, MMP9, MMP1, ICAM1, CXCL8, TNFRSF1A, CCL17, SPP1, SERPINE1
Column: 12931_2023_2403_MOESM1_ESM.docx-0-Protein_name
Caption: The plasma protein concentrations of ADAMT**S1**  Additional file 1: Table S1. List of the Proteins Measured in the Plasma of IPF and Control Participants. Table S2. Microarray probes. Table S3. Main Diagnoses Reported by IPF and Control Participants. Table S4. LASSO Regression Analysis to Predict Idiopathic Pulmonary Fibrosis (IPF) Diagnosis. Table S5. Unadjusted and Adjusted (for age, sex, and BMI) Spearman’s Rank Correlations between the Biomarkers and the Forced Vital Capacity (FVC). Table S6. Unadjusted and Adjusted (for age, sex, and BMI) Spearman’s Rank Correlations between the Biomarkers and Diffusing Capacity of the Lung for Carbon Monoxide (DLCO). Table S7. Unadjusted and Adjusted (for age, sex, and BMI) Spearman’s Rank Correlations between the Biomarkers and Forced Expiratory Volume in 1 s (FEV1). Table S8. Unadjusted and Adjusted (for age, sex, and BMI) Spearman’s Rank Correlations between the Biomarkers and St. George Respiratory Questionnaire (SGRQ). Table S9. Unadjusted and Adjusted (for age, sex, and BMI) Spearman’s Rank Correlations between the Biomarkers and 12-Item Short Form Health Survey (SF-12). Table S10. Unadjusted and Adjusted (for age, sex, and BMI) Spearman’s rank Correlations between the Biomarkers and 6-Minute Walk Test (6MWT). Table S11. LASSO Regression Analysis to Predict Forced Vital Capacity (FVC), Diffusing Capacity of the Lung for Carbon Monoxide (DLCO), and Forced Expiratory Volume in 1 s (FEV1). Table S12. LASSO Regression Analysis to Predict St. George Respiratory Questionnaire (SGRQ), 12-Item Short Form Health Survey (SF-12), and the 6-minute walk test (6MWT). Table S13: Associations between Circulating Biomarkers and Risk of Death after adjustment for Age, BMI, and Sex in IPF Participants. Table S14 Unadjusted and Adjusted (for age, sex, and BMI) Spearman’s Rank Correlations between the Circulating Biomarkers and P16 Lung Gene Expression. Table S15. LASSO Regression Analysis to Predict Lung P16 Gene Expression

Genes (15): CXCL1, IL6, VEGFA, MMP9, ICAM1, TNFRSF1B, CCL18, CCL11, CXCL8, SOST, CCL2, TNF, ADAMTS13, SPP1, INHBA
Column: 12931_2023_2403_MOESM1_ESM.docx-0-Alias

Genes (12): INHBA, AGER, CDKN2A, CCL18, ADAMTS13, CCL11, CCL17, MMP7, GDF15, CCL2, CDKN1A, CCL22
Column: 12931_2023_2403_MOESM1_ESM.docx-1-Gene_symbol

Paper: PMC10080755
